Paper: PMC11459407
Source: Rummagene, which extracts columns of genes from supplementary tables. Genes are given as human symbols even where the study used another organism, and not in the table's order.

Column: mmc1.docx-0-Primers
Genes (9): FGFR1, GAPDH, JUN, MAPK1, MMP2, PDGFRA, PDGFRB, PTGS2, STAT3
